Source: Rummagene, which extracts columns of genes from supplementary tables. Genes are given as human symbols even where the study used another organism, and not in the table's order.

Genes (10): F11, ATP5PF, F10, F9, F12, F2, F3, F7, F5, F8
Column: mmc1.docx-0-Fragment

Paper: PMC12719727
